Source: Rummagene, which extracts columns of genes from supplementary tables. Genes are given as human symbols even where the study used another organism, and not in the table's order.

Genes (12): G6PC1, GFPT1, GNPDA1, OPLAH, PGAM1, PI4KA, PIK3CA, PIKFYVE, PTEN, RFK, THTPA, TPK1
Column: rsos191241.nxml--gene; rsos191241supp3.xlsx-Survival_analysis-Gene
Caption: 13 of the top-ranked one-hit oncogenes were determined; their similarity ratios are shown in **table 1**  The inferred one-hit and two-hit oncogenes. AOX1, aldehyde oxidase; GFPT1, glutamine-fructose-6-phosphate aminotransferase [isomerizing] 1; GNPDA1, glucosamine-6-phosphate isomerase 1; IREB2, iron-responsive element-binding protein 2; OPLAH, 5-oxoprolinase; PGAM1, phosphoglycerate mutase 1; PI4KA, phosphatidylinositol 4-kinase alpha; PIK3CA, phosphatidylinositol 4,5-bisphosphate 3-kinase catalytic subunit alpha isoform; PIKFYVE, 1-phosphatidylinositol 3-phosphate 5-kinase; PIP5K1, phosphatidylinositol 4-phosphate 5-kinase type-1; RFK, riboflavin kinase; THTPA, thiamine-triphosphatase; TPK1, thiamin pyrophosphokinase 1TPK1G6PCGNPDA1PGAM1GFPT1RFKTHTPAOPLAHPTENPI4KAPIKFYVEPIP5K1PIK3CA(IREB2, AOX1)(RFK, IREB2)(PTEN, IREB2)(G6PC, TPK1)(G6PC, PGAM1)

Genes (63): ACLY, ACO1, AKT1, AKT2, AOX1, ATP2B1, ATP2B2, ATP2B3, ATP2B4, BCAT2, BPGM, DGAT1, DGAT2, ENTPD1, ENTPD2, ENTPD3, ENTPD5, ENTPD6, FLAD1, G6PC1, G6PC2, G6PC3, GFPT1, GFPT2, GNPDA1, GNPDA2, GSS, IGF1, IGF2, IREB2, LIPC, LIPF, LIPG, LPL, MTOR, NMRK1, NNT, OPLAH, PAFAH1B1, PAFAH1B2, PAFAH1B3, PAFAH2, PCK2, PFAS, PGAM1, PGAM2, PI4K2A, PI4KA, PI4KB, PIK3CA, PIKFYVE, PIP5K1A, PIP5K1B, PIP5K1C, PNLIP, PNLIPRP1, PPAT, PTEN, RFK, SLC2A4, THTPA, TP53, TPK1
Column: rsos191241supp5.xlsx-PPI-Unnamed_6
Caption: Protein-protein interactions

Genes (8): G6PC1, OPLAH, PIK3CA, PIKFYVE, PTEN, RFK, THTPA, TPK1
Column: rsos191241supp5.xlsx-PPI-Unnamed_7
Caption: Protein-protein interactions

Paper: PMC7137941
